Paper: PMC13612297
Source: Rummagene, which extracts columns of genes from supplementary tables. Genes are given as human symbols even where the study used another organism, and not in the table's order.

Column: Table8.xlsx-Supplemental_Table_8-gene_names
Genes (2019): RPL5, CDK16, NAA10, CAMK4, ACACA, FXR2, ARL6IP4, AKAP8L, CPAP, NSUN5, TBC1D15, CHEK1, SMIM13, SP1, ZNF652, PRPF38A, ANKS1A, DCAF8, ALS2, RRP8, SH3GL1, IGF2R, KNOP1, ELF2, KTN1, ANKRD52, NPM1, HDGFL3, MAK16, LIMK2, PRPF3, CENPU, WIPI2, PRPF31, ACTR8, NOL10, NUP214, SMN1, MBP, PRPF38B, NCAPD3, NONO, PAK6, RNF20, SP9, GSK3B, GATAD2B, BIN2, GIT2, RPTOR, PTDSS1, CEP70, AKAP12, SEC16A, RIC1, MCM3AP, XRN2, UTP14C, AMPD2, PRRC2A, PHC3, CFAP97, NCOR2, YJU2B, TACC3, TRAPPC9, BAG6, SNX24, EIF2A, DOCK2, RNF8, MLLT10, VRK3, IRS1, ULK1, GAS2L1, SEPTIN1, MYH10, KIF24, CPD, DDX39A, ILRUN, CPSF2, SEPTIN2, ARRB1, CBLB, PWP1, SYN1, BLTP2, ARFGAP2, BRPF3, SLC25A46, EXOC1, FOXJ3, CHMP2B, TMC7, PPME1, CHD4, NASP, WBP11, UNG, SURF2, CERS5, NELFE, WEE1, NEMF, GIT1, SP140L, TOR1AIP1, UBN2, N4BP1, KMT2A, EAPP, PPP1R10, SMCR8, NRDE2, CEP164, SPICE1, DOT1L, CDC26, ERCC6L, ZBTB21, PAXX, ARHGAP27, RANBP2, SLC9A1, THUMPD1, WNK2, MAP1S, FERMT3, NUP35, DCAF5, BRD2, RANBP1, IGF2BP3, EPRS1, WDR44, SSB, HEBP2, PEBP1, NFATC2, ZHX3, ARMCX4, SPTAN1, MACF1, RRP15, TRRAP, EML4, GNL1, TAF7, CLK1, TXNDC9, PPP1R7, PAK2, LPXN, SYNRG, ANKRD13D, CD2BP2, GPBP1L1, KAT7, EXOC2, CDR2, CPSF4, IRX5, ARHGEF18, PDS5A, ATF2, LRCH4, STARD3NL, CDS2, TACC1, IRF2BP1, GSC, ARHGAP45, NOTCH4, CCNE2, SMG6, BRD3, NIBAN1, AFF3, PCIF1, PAXBP1, KIF21A, SUPT16H, ABL2, SEC62, TMEM109, SLK, ANAPC2, PRRC2C, LEO1, CHAF1B, KIF1B, STAG1, PLEKHA1, DNTTIP2, CROCC, SMARCC2, REST, ARHGAP30, MEPCE, GEM, ATP2A3, NCOA3, NFATC3, CENPF, RALGAPA1, USP37, TBC1D5, RAD9A, OSTM1, ICAM3, PLEKHA2, JADE1, USP8, SLC16A7, CTDP1, PHF14, SV2A, FOXJ2, RIC8B, SLF2, CHAMP1, SLC38A1, CABLES2, VIPAS39, F11R, TASOR, HCFC1, BLOC1S3, RIOK3, SMG1, SEPTIN9, CEP68, SCNM1, TMF1, L3MBTL2, CWC27, PABPN1, AKAP11, PLEKHF2, GIGYF1, ARFGAP3, CCNY, SNTB1, CDC23, ZNF217, RECQL5, TERF2IP, LIMA1, CHD9, MCM3, EZH2, ZBED4, DNAJC1, CCDC82, RBSN, JMJD1C, SLC20A2, SCAP, PPP1R2, DNAJC9, PACS1, BRD8, NMT2, MAPRE2, ZDHHC8, LCP1, BZW2, RNF169, PIAS1, NOP58, USP10, ABCF1, RAB8A, EP400, KLC2, FAM117A, MGA, ZC3H11A, DDX24, PDCL, SNAP29, RCSD1, AATF, TMX1, TFDP2, CREB1, ACAD11, ATP11B, STK10, POLD3, CLN3, TNRC18, RETREG3, BCL7B, ESRRA, PARG, MREG, NDRG3, MYO18A, ARID2, GRIPAP1, SEC22B, SORBS3, PBXIP1, SPG11, RBM17, THOC2, SENP3, ZFC3H1, CIC, PES1, UTP18, VIM, AIFM1, FURIN, FKBP1A, PRR12, ACIN1, INTS10, STX7, CEP135, UTP20, TRPS1, PHF10, BTG3, FAF1, LCK, FOXK1, DEK, BAZ1A, ARHGAP11A, NSMCE4A, LIG3, HNRNPA3, MYCBP2, ARHGEF7, KAT6A, HNRNPC, PBRM1, DTD1, SKI, PDZD8, WDHD1, BIN1, ITGA4, CHLSN, BMS1, FXR1, FAM110C, KANSL2, NOL12, CEP95, TPD52L2, TRA2A, NAP1L4, WDR55, HDAC9, PHF20L1, MAP1A, DDX23, CAMSAP3, FBXO4, KRI1, ZRANB2, RCHY1, MARCKS, RBL1, SLC39A6, CBFA2T3, THRAP3, PPARGC1B, TCOF1, SAXO6, DTNBP1, PEX5L, WDR62, MBD3, NCK1, KLC4, PTPRC, MAP4, PDXDC1, BTAF1, LIMCH1, MTCL1, ALKBH5, RAB11FIP5, API5, CNN3, LDB1, DYNC2I1, SUPT6H, MAGI3, PCNP, C9orf78, GMPR2, ATP13A3, PHF8, DHX36, OGA, NEB, BCLAF3, APIP, LSM14A, ESS2, EI24, ATP2A2, TOMM20, SFMBT1, UTP3, CUX1, INO80B, FRA10AC1, PSMD1, CLASP2, SCAF1, BACC1, MYB, AFF4, MPP2, CTPS1, NELFA, SNIP1, ADD2, RSF1, OSBPL1A, ACLY, C2CD3, CDCA8, CERS4, BUD13, DBR1, PPP1R12A, NSFL1C, MIA2, ARPP21, CDCA3, ATRIP, TMEM181, SEMA4D, ZC3H8, SCAF11, TAGLN2, PLCG1, DHX16, BZW1, GBF1, GNL2, UBE4B, CDK11A, ZGPAT, KCNK12, DOCK7, CD5, CTNNA1, ARHGAP5, TOP2A, CEP43, AFDN, CDCA7L, TBC1D2B, SIX6, POLR1D, SFT2D2, HNRNPA0, TBC1D1, BUB1, PNISR, ELAC2, GATAD2A, HECA, TSLIG2, SEC31A, SIT1, SART1, ZRSR2, CDC42SE1, THRA, DYNC1LI1, CDCA7, RPAP3, RPRD2, STMN1, RBM4, FTSJ3, MAP2K2, TPMT, UCKL1, MTMR3, BNIP3L, ABCC1, DCAF15, MYBL2, TSPYL2, EEF1AKMT2, MARK2, ESYT1, GAPVD1, ROCK1, DENND1A, FAM133B, MIDEAS, PFKFB3, YWHAQ, CTDSPL2, GPATCH2, DEF6, HNRNPM, SLC20A1, KDM5A, RPRD1B, EFHD2, SH3KBP1, HNRNPD, H1-5, ZNF397, WWOX, RABEP1, KIF18B, NDRG2, LUC7L3, SHKBP1, ATXN2L, LARP7, CGGBP1, ACD, ASH2L, PRKAR1A, HEATR1, NSRP1, TBC1D10A, FNIP1, MACROH2A1, LEMD3, HNRNPLL, EIF4EBP2, SRGAP3, PFKP, SPN, EXOC4, UTP14A, SPIN1, GGNBP2, PSD3, CCNL2, PAGR1, DENND4C, ASAP1, PSEN1, SRRM1, PURB, DDX50, EPB41L2, CDC5L, LRRFIP2, PRKAR1B, PCGF6, OGFR, NKTR, SLTM, TELO2, OSBP, TRAPPC12, RIMS3, ISCU, C16orf54, DDX51, SERBP1, RSRC2, LARP1B, SAP30BP, ICAM2, SRSF3, WRNIP1, MLLT1, CBL, ZNF84, DCP1A, AHNAK, CGN, ARFGEF2, SUN1, ABI3, EIF4ENIF1, C2CD5, CCDC9, FLNA, CARHSP1, M6PR, MPHOSPH10, FUBP3, ZFP91, CDC25B, NEDD1, VPS4A, MDP1, PITX1, AGAP2, LMNB1, PPFIA3, NUP98, ARHGAP35, DBN1, TMEM11, HOXC10, MFAP1, PTGES3, PKN2, PLEKHO2, VCP, CELF1, ASPM, WDR26, PPP1R14A, HSPBP1, BCL7C, SRRM2, ATAT1, PWWP2A, PDLIM2, TAL1, GPATCH8, MAST3, PPIG, DNAJA2, MCM4, FAM76B, DPF2, ARHGAP25, ANKHD1, MYBBP1A, ZFYVE9, SNRNP200, ZC3HC1, TCP1, STRN, ARFGAP1, RUNX3, STARD10, CWC25, LARP4B, MARCKSL1, USP11, TMEM209, GAB2, NUP188, DMTN, SRSF11, IGF2BP2, VPS13D, APBA2, RIOK1, NUMA1, NCOR1, IGF2BP1, SIMC1, BRCA1, GSK3A, CAMKK2, RING1, DDX20, ANKRD11, MAF1, VIRMA, MCRIP2, NIPBL, UNK, MTA1, ZMYM2, SLC12A7, SNX11, PNKP, POC5, ENTR1, NAB2, HLTF, ERF, HEXIM2, KIAA0586, RASAL3, CERS6, CCNL1, RPS6, IMPA1, EBAG9, ZCCHC3, PRKAR2B, CMTM3, EEF2K, BRD7, XIRP1, RSL1D1, BAZ1B, POLR3E, UNC93B1, DFFA, GPALPP1, UHRF1, PRKAA1, EIF3B, KCNQ5, BCL9L, ZYX, RCC2, TRAFD1, IL1RAP, FANCM, ARHGAP21, BRPF1, MBD2, MNX1, GPHN, SCAMP2, ARK2N, LIN9, AKT1S1, GPS1, RPA1, CHERP, RBL2, NBEAL2, LNPEP, KMT2B, NAB1, MDC1, NACC1, WASHC2A, MON1B, SAP130, NEK7, TLE4, NAF1, MAP4K4, PHC2, ZBTB18, HIVEP1, RNF139, ETV3, KIDINS220, WTAP, EMD, CLIP1, CLASP1, FSAF1, CCDC137, ATG2B, EEF1B2, CLK3, PPP1R12C, ZNF276, ZNF22, SPATA2, CAP1, LARP4, RMDN3, TASOR2, FAM53C, MED1, TAOK3, RBM33, ZZZ3, ZMYM4, PCF11, MED24, CSRP1, NSD1, ETV6, SIPA1L3, KLF16, REPS1, TRIM56, SIRT1, CNOT12, POLR1F, BAHD1, KIF4A, DDI2, BICD2, STX12, SATB1, PFKL, FZR1, TRAF4, POLR2M, MICAL1, RPS6KB1, DDX39B, ZCCHC8, CCDC34, EEF2, PPP1R11, CENPB, NKAP, CWF19L2, ZNRF2, PANK2, ARID1A, PHF21A, BRSK2, MRE11, MTSS2, SLC38A2, MYO18B, RMI1, RPS3A, CHD1, MGRN1, ARHGEF11, OSTF1, PUS1, ANLN, DIAPH1, KANSL3, VAV1, SGTB, PTPDC1, SRSF7, CHMP3, MFF, GRAMD1A, SRSF1, SUDS3, TUT4, RUNDC1, HUWE1, UBL7, RETREG2, NMT1, RRP1B, RAD51AP1, WNK1, CLUH, ZC3H4, ZFYVE16, ZFR, ANAPC1, NMD3, ZFP36, VPS4B, SRPK1, STT3B, RPL15, OSBP2, ATXN1L, HSF1, ELF4, PROSER1, UBA1, HELLS, U2SURP, ARL6IP6, FNBP1, AAK1, CDK7, NGDN, MAPK14, HTATSF1, CBX8, NOL4L, DDX55, RAD18, BOP1, PHF12, RESF1, ITSN1, MRTFA, MELK, PDCD4, CEP55, ZNF428, SORT1, KIF15, KLHDC4, PDS5B, ZNF687, PIMREG, TMPO, ENO1, PBK, HDLBP, RALBP1, ZNF638, PLEKHF1, SF3B1, ARID4A, SMC3, TRIM28, RPS6KA4, SIPA1L1, OSBPL11, DDB2, MYEF2, FUNDC2, LIMK1, PLEKHA7, STX4, STAG2, GIMAP5, BRAF, DCP2, VPS26B, PRKD3, ACTL6A, CCDC97, NCBP1, RGS14, SND1, OPTN, BLTP3A, USP15, TAF1, CENPC, TXLNA, MTRES1, PRKCD, PAXIP1, DIDO1, RAVER1, RPL23A, GLCCI1, RBM5, MECP2, MAVS, IWS1, FAM174C, DCP1B, NUMB, EPB41L5, TMEM201, EIF2S2, EHBP1, TOP2B, RPGR, ZZEF1, ZNF148, OSBPL8, MAPK6, BANP, SMARCD2, NSD2, HAUS6, CKAP5, ZNF280C, ATN1, SCRIB, PASK, COG3, PDE12, EIF3A, CDK17, STIM1, SPNS3, ANKRD17, MORC2, EIF4H, TLK2, HMX3, IRAG2, CHMP7, NUP88, MEX3D, TLE3, FNDC3A, SPAG5, BCKDHA, SLAIN1, ZBTB1, PCBP1, PPFIBP1, TRIM33, SUPT7L, PRKAG2, FLII, MAPK3, FAM169A, ZC3HAV1, LARP6, SKIC2, NTHL1, FMNL2, SLC12A6, PDHA1, SAMD4B, TFIP11, RPL18A, TRIM37, KHDRBS1, TOX4, MATR3, HERC1, HIRA, DIAPH3, USP20, HSPH1, LRCH3, NOC2L, MLXIP, SNX9, SLC19A1, SSRP1, ANKRD45, LUC7L, TMEM154, UIMC1, ZNF106, NDC1, GTF2A1, PGRMC1, DYNC1LI2, CHD8, SRP72, TONSL, MLF2, GTF3C1, DNMT3A, BMP2K, EVL, GCFC2, FAM53B, ARNT, ERICH1, ISX, PCYT1A, NUFIP2, CDYL, ADAR, POLA2, KIF21B, PALM, MPHOSPH8, FBXO38, SIPA1, SLU7, TPX2, SUN2, EFR3A, SMARCC1, CAMSAP1, TBC1D10B, MAP7D1, NCAPG, CUL4B, RBM10, USP47, NUP133, CNR2, RFLNB, PSMA3, CEP162, CASC3, RAP1GAP2, MED14, STIL, WAS, CDK18, TMEM184C, FMNL1, ZNF592, ARFIP1, WIZ, TJAP1, HDAC1, SUV39H2, RPS27, DNMT1, PHAX, YTHDC2, HDGF, GIGYF2, NOLC1, NOM1, NUCKS1, MSN, MMACHC, DTL, PPP4R3B, ITSN2, NUP50, ZCCHC17, FUBP1, FOXN3, PNPLA6, ARID3A, IQGAP2, MTMR4, UBE2E3, KIAA0930, XRCC4, SNRPC, MCM2, NIBAN2, VAMP4, USP36, JADE2, RTN4, SRSF2, BBX, THOC5, KIZ, MEX3C, SNAPIN, SF3B2, KRABD3, AVEN, RNASEH2C, STUB1, TFE3, PTPRCAP, IQSEC1, SAFB, EMILIN2, ZNF318, BORA, TOPORS, POLR1A, ARMC10, SFSWAP, CHTF18, SGK3, CNKSR2, DYNC1H1, DAXX, RAD54B, GTF3C2, MKI67, LEMD2, GABPA, COPA, WASHC2C, UBXN2B, MEAF6, RALGAPA2, RNF113A, NVL, METTL22, STK39, NEK1, MSANTD2, PABIR1, HSPB1, GPRASP2, FGD6, RC3H1, BARD1, USP32, MAP3K1, ZNF740, PPHLN1, BCL11B, CD7, AKT1, PHF6, ESF1, NCBP3, PIAS2, MACO1, NDRG1, RRAGC, GORASP1, POM121, ARHGDIB, CTTN, GFI1, DIP2B, TOMM34, SYMPK, RASGRP1, ELF1, SNW1, AAAS, IFNAR2, SRPK2, KCTD1, KIAA1143, FKBP4, TFPT, RNF4, ADNP, PPIE, PRCC, EIF1AD, TP53BP1, ATAD2B, CERT1, DNAJC17, NCAPH2, TTLL12, YTHDF2, RB1, SLC26A6, RBMX2, COIL, FCHO2, CLSPN, SUGP1, HASPIN, EDC3, BAD, KBTBD11, STK11IP, PRKD2, YJU2, PPP6R1, MRGBP, GAK, STAT1, RABL6, PPIP5K1, ABRAXAS1, GPN1, FRYL, PVRIG, CHD2, SCML2, CBX3, PRKAR2A, RNF213, NOL8, OXSR1, OTUD4, RCOR3, UBE2O, SACK1D, PALM2AKAP2, TP53BP2, SSBP3, SUZ12, STAU2, PA2G4, PRRC2B, NFIX, LRBA, RAB33A, RUNX1, RGS12, STXBP5, BRAT1, TXLNG, CDC45, RAF1, TERF1, PPP4R2, MON1A, BAP1, AKAP13, RBM39, PTOV1, TAX1BP1, TEX2, SCAF4, TPI1, ICE1, EXOSC9, ISL2, MED13L, PDCD5, ST13, PDAP1, BYSL, LARP1, RAB11FIP1, KLC1, SETD2, GPSM3, TSC1, DAB2, KDM1B, GTF2B, TUBA1B, SREBF1, NT5C1B, PUM1, MADD, RFC1, RRN3, C9orf40, HDAC2, TRIM24, LCOR, DDX21, LIN52, FTH1, GTPBP4, PRP4K, BAG3, KMT2D, ARHGAP15, SIPA1L2, PPP2R5A, HDAC4, AP3D1, PLIN3, RAPGEF1, RPRD1A, CDC123, LRRFIP1, SF3A3, JUNB, IKZF1, PRKRA, CCDC25, XPR1, ARHGAP19, DNAH3, CTNNBL1, HNRNPU, SRSF6, TFAP4, MAP3K20, NR2F6, MUS81, CAAP1, RIOK2, HNRNPH1, CCNH, ZNF800, CCDC6, SRSF4, PRAM1, CHAF1A, HP1BP3, RFC3, ERBIN, KDM2A, SEMA4B, ZC3H18, EIF3D, WDR20, AGFG1, MIOS, OXR1, MAPK9, EIF3G, SNX29, CSNK1E, KDM1A, ZBTB44, DKC1, SLA, KCNAB2, ZCRB1, SKA3, HIRIP3, PHF20, PAICS, SIN3A, DROSHA, BABAM1, LMBRD1, MSH6, DDX54, NAA30, TTC33, UBXN7, EPS15L1, SYNE1, PSD4, DMXL1, TP53I11, GRK6, UPF3B, PFKFB2, CDK11B, TAF1D, PPRC1, FHOD1, SLC4A7, RBMX, PHKA2, GTF2F1, DEPDC1B, AHSG, FIP1L1, ZEB2, SRSF5, JPH1, PPP1R18, EIF2B5, VPS50, PRDM2, SLBP, SAAL1, PPAN, BCL7A, CLINT1, R3HDM1, YBX1, MAP3K5, MAP3K7, CDK12, ARID5B, KIF1C, H4C1, TTC28, TMEM230, SMARCA4, MAP3K2, ITPKB, KANSL1, EIF4G2, CCM2, PPP1R3D, HMGA1, CEP192, XPC, RBM25, WAC, UHRF2, ELAVL1, CXorf38, STAMBPL1, STK33, RBM12, ZMYM3, GPATCH1, WRN, RAI1, POGZ, OBI1, ARHGEF2, EIF4EBP3, SENP5, SSH2, BRAP, CIT, RBM6, OSBPL3, MTA3, RANBP10, CCDC167, WDR3, IRF2BP2, ZNF609, CPSF7, GPAT3, UBAP2L, TRIM32, LBR, RNF168, PRMT3, JRKL, ZNF184, ARMCX3, RERE, CRTC3, NKAPD1, TEPSIN, PNN, PACSIN3, PTPN1, FOXO3, BRF1, REEP4, CHD3, NOB1, WAPL, SLC35A5, RBM7, SRSF9, SRRT, LUC7L2, LIN54, MDFIC, EAF1, NACA, USP39, SNRNP70, SMARCA2, CCDC61, LMO7, SRSF10, ARHGAP17, MDN1, GOLGA4, YBX3, TSR3, SSBP4, NOP14, ERCC4, CEP350, HNRNPAB, PIEZO1, USP24, TAF12, DHX8, VANGL1, TRERF1, MLLT6, MTDH, ANKRD50, CRYBG1, WRAP53, SLC44A1, BCR, RALY, POLR1G, JPT2, ATF7IP, CBY3, CD2AP, GTF3C3, DYRK1A, IFI16, ZBTB8A, SYNJ1, RICTOR, DSG2, WDCP, RP2, MCMBP, PPP2R5D, SMARCAD1, HNRNPUL2, IKZF2, PIKFYVE, BNIP2, SNX2, RBM12B, C1orf21, CHRAC1, ARAF, PSPC1, NEDD4L, H1-10, OTUD5, RANBP3, FANCD2, PEA15, HLA-A, RUSC2, SMARCA5, DSN1, BCL2L12, BRD1, TRMT112, MAML1, USP7, AHCTF1, STK4, PARD3, HIVEP3, TGS1, PPP1R35, PALLD, CBX5, ZNF521, ZNF395, CABIN1, UPF1, RRP12, HNRNPK, NAA15, STIM2, QSER1, INTS1, SELPLG, SNAP23, MED12, APC, MTFR1L, DDX41, SF1, SNRNP27, DGCR8, UVSSA, EIF5, MAGED4, YTHDC1, HTT, TAF3, KDM4B, ELMO1, SDE2, MAGED2, TBC1D4, ZDHHC5, CERS2, RPL34, ARFGEF1, NOL9, ERCC5, RAB37, LIMD1, XRCC6, IFRD2, AP2A1, SLC39A7, PCBP2, SDAD1, MPLKIP, PHACTR4, NUDC, USP4, MCRS1, FYN, BRD4, RBM15, JAKMIP1, ZEB1, ALYREF, OTUD7B, FUNDC1, RRM2, XRCC1, TBCB, PPP4R3A, SETX, ABRAXAS2, SAP30, IVNS1ABP, PKN1, PRPF40A, CCNK, IRF2BPL, TBC1D9B, MTM1, MSL3, KDM4A, JPT1, PDE8A, LSM1, STXBP5L, ATP6V0A2, SON, SNRNP48, CRTC2, RANBP9, RPS2, MYC, PI4K2A, CXCR4, UBR7, CENPA, NDE1, NFKB1, EIF4G1, EMSY, AP3B2, HNRNPA1, STAT3, INCENP, ATXN7L3, UBR5, TESK1, TUBA1C, GPATCH4, FLCN, MEF2D, CNP, DCK, PI4KB, TANC2, MBD1, ILF3, NOP56, KIF23, ATAD2, ASMTL, TMEM63B, RIC8A, DLGAP4, ETS1, MAPK1, RPS6KC1, HNRNPA2B1, FAM219A, YEATS2, RYBP, DUS3L, ZC3H13, DOCK10, MYO9B, NADK, NCOA5, SZRD1, GORASP2, NFATC2IP, WASF2, MRC2, ZFP36L2, U2AF2, AP3B1, ARHGEF6, RPS14, SLC23A2, PTPN2, SUPT5H, PSMA5, MIER1, BCOR, CWC22, DICER1, RFX7, SIRT2, HACD3, ARGLU1, MLLT3, NUCLEOLIN, G3BP2, NIFK, RBM34, EPB41, LRFN1, TTF1, WDR70, HMGN1, ZNF622, CEP131, RASA3, CCAR2, URI1, SPG21, LRWD1, USO1, CMTR1, SLC4A1AP, LMNB2, UBR4, TICRR, SVIL, RREB1, E2F3, CTR9, HDAC7, ZNF446, HSPD1, TOE1, RAD23A, SUB1, RIF1, CIRBP, POM121C, ARAP1, KIF2C, MTMR1, DHX34, LRCH1, MEF2A, MAP4K1, POLR2A, HSP90AB1, NUP155, NF1, TIMM44, USP14, SLC7A6OS, MAP3K4, EIF3F, PHKB, ITPRID2, ATF7, TCF20, TSC2, CLK4, PKP4, EEPD1, BCL11A, NDEL1, SLC39A3, MAPT, SEC61B, KPNA4, DHX57, SETMAR, MSL1, ZNF444, VPS13C, ZFAND3, CCP110, MARF1, ASF1A, HERC2, UCK1, SAMSN1, KDM3B, RPS6KA3, RPS6KA1, USP34, MED13, SRPRA, TAF6, SNX17, FAM117B, KAT5, ZBTB7A, CEP250, SRCAP, PARN, C19orf47, RFFL, NRDC, DCAF6, CARS1, GOLPH3, ATXN2, DDA1, MIEF1, SMC4, BCAS3, PHF3, PHRF1, ERC1, AKNA, TFDP1, SCYL1, NBAS, KCNT1, STK26, ADD1, AEBP2, ZMYND8, DDX3X, CCDC86, R3HDM2, IFT38, GPATCH2L, GYS1, PLEC, KHSRP, TSSC4, SPAG9, HNRNPUL1, SQSTM1, KPNA3, RABEP2, XAB2, AAGAB, TCEA1, TCF3, H2AX, PML, LASP1, CNOT2, WDR75, PEAK1, SGPP1, GRAMD4, SSX2IP, RPS6KB2, NUP153, CDK5RAP2, SASH3, ACBD5, ARHGAP12, GMIP, CCDC88A, TERF2, UBN1, ZKSCAN1, CDT1, FNBP4, RBM14, TIMELESS, TTC4, ALPK2, ABLIM1, MAP3K3, CEP170, AFAP1, DDHD1, JADE3, ATRX, INTS12, TMEM184B, RBM15B, HAUS7, EPN1, TCF12, ZFYVE19, E2F8, FOXM1, CDCA5, EIF5B, VCPIP1, EEF1D, CEP85, PEX19, ING5, ALG3, INTS3, ABI1, FCHO1, RBBP6, RPS3, APBB1IP, PPP1R13L, HNRNPL, NCAPD2, PAK1, NOP2, SMARCA1, LRRC47, DDX42, EIF4B, ANP32B, STK11, ZNF654, ANP32A, SRF, MYH9, PPP6R3, AKAP8, DENND4A, TUT7, ADD3, NDUFAF2, LMNA, ZHX1, FKBP15, SENP6, NCOA7, METTL16, CANX, PABIR2, AHDC1, DNAJC2, HDGFL2, OSBPL7, CDK13, USP42, BCL10, ZFAND5, PARP1, TPR, CSTF3, ESYT2, DBNL, TTC7B, WDR59, GSE1, TRIP12, FBXW9, UBASH3A, GTSE1, ARID4B, PPP2R5E, SENP7, HJURP, SH3BP5L, BCLAF1, KDM2B, ACAP2, GFPT1, ZBTB11, SGTA, PHF23, SPINDOC, EIF4G3, LAT, PATL1, PHF2, C2CD2L, NSUN2, SSR3, EML3, HSP90AA1, G3BP1, TJP2, PCM1, SP100, RBM8A, PNPLA2, LIN37, EXO1, BOD1L1, MCRIP1, CDKN1B, SPEN, C1orf35, SLC16A1, PLEKHG2, AKAP1, POLR3C, RRP9, RPLP2, EDC4, EME1, BIRC6, SRGAP2, CARMIL2, CHCHD3, JUND, LIG1, GTPBP1, CEBPZ, PUM2, SPTBN1, HELZ, SRSF8, PPFIA1, VASP, CLNS1A, NHERF1, PHIP, PRKCA, DLGAP5, NOP10, MICALL1, SHCBP1, TOX, DPYSL2, CTU2, TRA2B, KNL1, CEP89, BLM, PSIP1, CASKIN2, PELP1, SNX12, EIF4EBP1, XPO6, MIS18BP1, STRIP1, GMPS, PKN3, RABGEF1
